Gene lists read by software from the paper's tables and supplementary files (Rummagene). Names were converted to human gene symbols, whatever the organism studied; row order is not kept.

Genes (933): POLR2L, FAM111A, PTPN1, ITGAL, LBR, WDR1, PTPRC, LAIR2, ITGB2, LCP1, TAOK3, SCP2, CD3D, SUB1, ADCY7, PSAP, SAMD9, SLFN5, RGS19, SRSF3, TRABD, SF3B1, GPR174, TMX4, CTR9, CNTRL, NLRC5, U2SURP, ADSS2, SMCHD1, RAB37, RAB14, HNRNPF, CCDC91, PAPOLA, CYTH4, RPL26, FGR, BNIP2, CHST12, ARHGEF3, LPIN2, STIM1, BAX, EAPP, TRPV2, AGTPBP1, ITGB7, ACTR2, DBNL, STK4, DDX17, ASCL2, RAB10, RBM4, TNRC6B, COX4I1, PRPF38B, RPS19, RPL18A, PYHIN1, TMF1, SEC61G, HLA-DRB5, CUL4A, SKP1, TMC8, RPS6, PRSS23, GLRX5, VPS35, PHF20L1, BTN3A3, PLEKHA1, S100A10, SETD5, NDUFB1, STAT3, RPL15, SH3BP5, KLF12, MBNL1, AFF4, TXNL4A, RICTOR, RAB11A, PPM1M, MT-ND5, ARL2BP, ADD3, CRLF3, SERINC1, SRSF5, SSBP3, UBE3A, PHIP, HLA-A, PRPF8, GRB2, VPS4B, ROCK1, PTGDR, CSNK1A1, RASGRP2, STAT6, LUC7L2, RSF1, IL2RB, SRSF10, KMT2A, OSTM1, VDAC1, KLRK1, SNAP23, MOB4, DENR, TERF2IP, HNRNPR, SSB, BRD2, TFDP2, CALCOCO1, HLA-DRB1, RB1CC1, ITM2A, BAZ1A, FBXL5, DPM3, YTHDC1, HERC1, ZFAND6, FGFBP2, GOPC, MRPS5, RNF149, BDP1, HSP90AB1, MZT2A, EMB, DCAF7, SPN, ARAP2, PTPN6, POLR2G, SMARCA5, SUPT16H, PPP1R2, LIPA, PPHLN1, TUBB, GLG1, IKZF3, MED30, KIF5B, M6PR, GOLPH3, SCAF11, UBE2N, LASP1, NCOA4, HNRNPA2B1, RALGDS, C11orf58, PLP2, SEC31A, KGD4, STX4, COPA, FAM13B, THRAP3, RNMT, LRRFIP1, SYNE1, AKAP13, API5, STK38, SSR1, BRWD1, NDUFA3, KLRB1, UTRN, USP47, ARGLU1, PTPN4, DDX24, SYNE2, PPM1K, WAS, PHYKPL, XRCC5, SEC62, RPL7A, NR3C1, RANBP1, EPB41, HLA-DQA2, SUMF2, POLR2B, ERGIC2, RIOK3, CARD16, GLOD4, STING1, BIRC6, RNF213, POLR2J3, HNRNPD, MTA2, PRKCB, ATF7IP, NEMF, MTPN, RPL8, RORA, SLAMF6, BAZ1B, PPP2R1A, RPL23A, CREB1, RPL18, SERINC3, SETD2, GLO1, FNBP4, BAZ2A, DDIT4, CD5, KLRC4, CMTM6, PPP1CC, ITGB1, RPL12, TUBA1A, TXNIP, RBM27, TAF7, RANBP2, BPTF, PRKAR1A, NUMA1, STAG2, MRPS6, ARID1A, AGGF1, SRSF11, FIP1L1, RAB11B, PNISR, CLIC3, RASSF1, TRIP12, CD74, RSBN1, PPP6R2, CAND1, IFITM3, TBC1D10C, S100A9, WSB1, RPS9, CCAR1, DEF6, RNASET2, BTN3A1, CABIN1, CEP78, MRFAP1L1, SLA, HLA-DMA, ITGAM, YME1L1, GAB3, MOB1A, NAP1L1, SET, FOXP1, RAP1B, TMED9, MTCH1, TGFBR3, AKAP9, OSBPL8, PPM1G, VHL, PPID, KMT2E, SUPT20H, LTB, GOLGA4, STUB1, SNRPE, FRYL, SRSF9, RPL36AL, TES, LENG8, MAN1A2, TRAF3IP3, TPR, PRRC2C, XRN1, FDFT1, RPL30, DPYD, ESYT1, DIP2A, FAM107B, PRKDC, RCSD1, RPL22L1, FLI1, NBR1, SENP6, HLA-C, PPP6R3, SRRM1, GOLGA7, FTH1, RAD21, SLU7, PNN, UBC, ATRX, ASH1L, TMEM183A, FDPS, RPL10A, GTF2I, RPL36A, AP3B1, MT-ND6, BRD4, FERMT3, CYFIP2, ARHGEF1, RECQL, DDX39B, HMGB1, ATF6B, NUCLEOLIN, DDX46, PRKCH, TPM4, SNX6, PDCD10, CANX, SF3B4, RBM25, TLN1, WASF2, SLTM, ST6GAL1, TOR1AIP1, SBNO1, CDC42, GIMAP2, NCR3, IARS2, C1orf21, CPNE3, AASDHPPT, GLUD1, CBX3, MYLIP, GTF2H5, IVNS1ABP, MIER1, SETX, SNRNP200, SECISBP2, ABI1, VMA22, MYH9, PSMC6, SYNCRIP, CORO1A, AIMP1, MTG1, FUBP1, CCNH, XRN2, SPOP, SRP9, LAPTM4A, PSIP1, UBAC2, NCK1, SFT2D2, KAT6A, NIPBL, DNAJC8, RPLP0, SYTL1, PPP2CA, CDC42SE1, SERPINB6, STK10, ECHDC1, DNAJA2, NUP210, SQSTM1, RPS10, ZRANB2, TAP2, PRRC2B, MAT2A, CTSS, ZNF207, DDX18, HBB, NSD1, RSRP1, CEP350, ARHGEF2, HIGD2A, ADGRG1, GLIPR1, ZFP36, KLF3, YIPF4, RPS5, TOX, AOAH, CFLAR, RBL2, MT-ND1, CDK17, MT2A, DGCR6L, RPL28, RAP2B, PET100, IER3IP1, POLR2A, EVL, UPF2, THOC2, XBP1, HUWE1, PUM2, IFI6, PFDN6, CHD9, HDAC2, ERH, CYLD, RPL29, MT1E, SON, ACTR3, CSK, ARF4, SRSF4, MYBL1, CD53, DYNLL1, TPM3, MT-ATP6, MYCBP2, AP1M1, PDCD6IP, GTF3A, MVP, RAB29, PTMS, CD47, DDX39A, IKZF1, PSMD2, H2AZ2, NFATC3, CAPZA2, GIMAP6, MACF1, PCBP1, TSPAN32, COPB1, DYNC1H1, DEK, NSA2, PPP2R5E, IRAK4, BTN3A2, RPS23, USP15, ARID1B, EEF1B2, TCIRG1, HLA-DRA, PPP2R5C, NUCKS1, PABPN1, SMARCE1, DIAPH1, EFCAB14, TNFRSF1B, FAU, PRPF40A, PCF11, PTPN22, RAPGEF6, NLRC3, GYPC, PLEKHF1, NPEPPS, TSC22D3, COPS8, DDX6, PAK2, HLA-F, PARP15, DOCK8, NDFIP1, ANKHD1, MARCHF7, PRR5L, ZNF493, NDUFV2, CYTH1, ZC3HAV1, PRR5, PPP1R18, SRP54, VPS13C, HELZ, G3BP1, EPC1, FXYD5, PGK1, SLC44A2, IFT25, DNAJB14, RPS12, TMCO1, RNF125, ZC3H13, ARHGAP15, ADH5, TMBIM4, TTC3, GTF2A2, PHF14, AAK1, LNPEP, YWHAZ, ARHGEF6, HSD17B11, UFM1, UPF3A, AHNAK, HNRNPH1, MAPRE2, DDT, CTSC, PRKACB, ARPC4, CYB5B, CTSD, TC2N, HDAC1, EFR3A, CD58, TRA2A, CD46, LBH, RPL19, ANP32E, UBXN4, RPL6, VPS36, SRRM2, VCL, RBM6, HSP90B1, RASGRP1, RPA2, KANSL1, KLF6, ATM, UBL5, MIDN, RBBP7, GZMK, EZR, DCK, NOC2L, SMG1, ACAP2, EIF4A2, ANXA6, KLRD1, NCOR1, RPS29, TCF25, TSPAN14, CDK12, HNRNPU, DUSP1, RBBP4, PPP4R3B, YY1, CPNE1, C19orf53, ARID4B, SERPINB9, RPS26, SAFB2, PSENEN, IKBKG, CRIP1, MZT2B, KDM5A, ELF1, SLC20A1, RABGAP1L, ARL6IP1, RPS7, UHMK1, BCL11B, ITCH, LITAF, YPEL3, UBR2, KTN1, IL2RG, TMOD3, USP8, SFT2D1, MPHOSPH8, SRSF1, MYADM, CTNNB1, RAB6A, NKTR, TMED4, SCAMP3, ADAR, SRPK1, APMAP, SRSF2, ARHGAP4, STK17B, WNK1, FLT3LG, SSBP4, VMP1, STAT4, WAC, ADD1, PCM1, TMEM50A, SRPRA, MYO1F, ARID4A, TAX1BP1, CHURC1, CDC40, CLK1, BBLN, SPON2, RTN4, MAGED2, SHISA5, RPS14, ITK, RHOA, LONP2, RPS2, PPP3CC, ISG20, CREBBP, DIDO1, PPP1R15A, PPP1CB, TTC14, TRANK1, GRAP2, ZFP36L2, PHF3, XCL2, TMX1, TIAL1, CELF2, ARHGAP30, PCSK7, MTDH, RPS15, NHERF1, GON4L, RBM39, CNN2, CASP4, DHX36, TRIM22, CD52, ANXA2, CAP1, PRF1, DSTN, ITGA4, TAF15, CD48, VPS29, SYNRG, BHLHE40, PRKCSH, EML4, RCN2, SLC4A7, DDX21, PTGER4, VASP, HP1BP3, AKIRIN1, CD164, CHD2, MT1X, TPT1, TCEA1, APLP2, AKNA, EIF3A, MAT2B, SNF8, REL, PPP6C, KDM2A, ANXA5, USP28, RAP1GAP2, FGFR1OP2, RAB5A, TGFBR2, PRP4K, CAPZA1, PPP1R12A, PECAM1, SMARCC2, NME2, MLLT6, PARVG, XRCC6, USP16, TPP2, DOCK11, CEBPB, INPP4A, GPATCH8, IFI16, CD3G, SEC11A, H4C3, ETNK1, HLA-E, ARPC5, ZNF276, PCMTD1, RPS3, RPS4X, DENND2D, ILF3, SDHA, KMT2C, CAST, LSM14A, SPTAN1, ADAM8, ROMO1, TNIK, CHD3, CDK11A, TMEM87A, FOXN2, PLEK, GNAI3, VPS26A, ODF2L, LSM8, F2R, CX3CR1, RNF19A, HERPUD1, INPP5D, CCNL1, CNOT6L, STARD3NL, FAM133B, UBE2E3, TMEM258, PURA, ZEB2, ITM2B, UBL3, PIAS1, CMC1, NIN, ARHGAP25, EIF2S1, THUMPD1, BATF, LYZ, ETS1, PCBP2, PSMA4, PTPRE, RBM33, NCKAP1L, KDM4C, ATP2B4, PARP1, FUS, BZW1, ARRB2, RPL14, TMEM165, ANKRD10, TYROBP, GLRX, KPNB1, MITD1, CELF1, MT-ND4L, NAA38, NENF, ZNF292, ORMDL1, GNPTAB, JAK1, NFATC2, HECTD1, RPS25, BCLAF1, TMEM219, ACTG1, HLA-DQB1, GPBP1, SNRPB2, TTC38, G3BP2, MPPE1, CCNL2, USP34, CHD1, CD226, NRDC, CLEC2D, RSBN1L, GCC2, NAAA, KIF2A, VCP, TGS1, PIK3CD, ZAP70, CALM2, DUSP2, GIMAP1, KRAS, RPL4, RC3H1, OSTF1, ITSN2, NACA, BLTP1, SHOC2, RPL24, CD247, PRDM2, CDC25B, CD300A, XPO1, KLF2, ACIN1, IRF2, PRMT2, LRBA, CYRIB, DNAJB6, AK3, FCRL6, KRCC1, TGOLN2, SH3KBP1, PLAC8, PTBP3, ATXN10, LYPLA1, HNRNPUL2, LAMP1, CASP8, RPL5, ATP6AP2, LUC7L3, RAB2A, GABARAPL2, B4GALT1, PUM1, PKN1, CHD4, PREX1, SP100, RPL38, GDI1, N4BP2L2, P2RY8, SNRK, STOM, ZBTB1, ARL16, ERN1, VIM, ADAM10, TTC16, LMBRD1, RPS3A, GGNBP2, MCTP2, ARL5A, SPG7, ANKRD44, WAPL, SMDT1, TPP1, CRBN, RPL17, OGT, JMJD1C, HLA-DQA1, HSP90AA1, ATP1B3, ZBTB7A, HLA-B, IDS
Column: 41514_2024_185_MOESM7_ESM.xlsx-CD8_Tem-name

Genes (441): LTB, PHF14, ARID4B, PIAS1, CNIH1, CMPK1, ARL6IP5, SFPQ, HIF1A, SRI, RPL39, UPP1, EIF2S3, PRMT2, DDIT4, PKM, RPS26, KHDRBS1, GUK1, TTC14, COX8A, PSMD4, NDUFA13, TRABD, CYBA, SPSB3, SRRM1, ATRAID, CLIC1, SYNGR2, APOBEC3G, PSMB9, CD164, APRT, COX6A1, NT5C, MAPRE2, UBE2V1, PHIP, PRPF8, KLF2, RPL38, PSMB1, S100A9, BCLAF1, PSME2, TC2N, IRF1, CTSC, WAS, CCNL1, AKTIP, ARF5, MDM4, CARS1, SMAP2, SMG1, NUCKS1, CTSA, ARHGDIA, CISH, AUP1, ARHGAP15, RHOC, S100A11, CMC1, RPL27A, ARL6IP4, VIM, SNRK, UBB, N4BP2L2, PCBP2, GZMM, CHCHD2, ITGB7, CLEC2D, UBXN4, NAP1L1, CALM1, HSP90AA1, FXYD5, CUL5, RPL13A, TIA1, TNRC6B, NDUFB4, GZMB, FOXP1, HIGD2A, RNPC3, DPP7, MT1X, PPP1CA, AAK1, CD69, SAP18, C19orf53, SH3BGRL3, ADGRE5, PDCD6IP, MYL6, TRAPPC1, RPL36AL, DRAP1, RBBP4, RPS20, HCST, LSP1, IFITM1, RPL7, ZRANB2, STMN1, CCL5, STT3B, FYRD1, ABT1, KLRB1, GAPDH, PDE3B, ID2, PTPRC, SRRM2, STK4, CD99, SNRPB, RPS11, CHD3, MYL12B, SF3A2, MT2A, KLRF1, P4HB, CCDC85B, MBNL1, ALDOA, CDC37, RCAN3, ACAP2, CDKN2D, UCP2, PSMA1, SET, HSPB1, UBQLN2, PDE7A, ENO1, IL2RB, GLG1, IER2, FAM107B, GADD45B, CALR, ATRX, RAC1, HLA-F, KLRC4, RBM39, ZC3HAV1, NR3C1, EMP3, TTC3, MYL12A, NFKBIA, NKG7, YTHDC1, CD52, XBP1, SELPLG, KXD1, RPL21, FNTA, ANKRD44, HMGB1, PLEK, MT-ND4, EIF4A2, GTF3A, ICAM3, ASH1L, H3-3B, TAF7, PDCD5, NDFIP1, ANKRD12, G3BP1, SOD1, UQCRB, EPC1, SELL, LUC7L3, RASA2, TAF15, HSPA5, CXCR4, S100A6, GZMH, CSNK2B, AHNAK, CDC42, RBL2, IL2RG, MDH2, NKTR, HNRNPU, DDOST, RBCK1, ACTR2, GZMA, NT5E, PSMA5, PDIA3, CD74, CSTB, PRELID1, RAB1B, SUPT4H1, HERPUD1, ANXA11, C12orf75, GSTK1, RPS28, CD48, KLF6, SMCHD1, COTL1, SAMHD1, MATK, IKZF1, ARPC5, CHD2, CD96, SATB1, FCGR3A, HOPX, ITK, IL32, BST2, S100A4, CAPN2, SRGN, TBC1D10C, BTG1, FLT3LG, SYNE2, NME2, PPIB, OGT, NDUFA12, ZNF292, EMD, RASGRP1, ELF1, JTB, FGR, MCL1, CYB5R3, PGAM1, RPS5, CST7, SRSF11, KMT2E, COXFA4, PSMB6, LEF1, WSB1, RAN, MT-ND1, OXNAD1, GCC2, CNBP, RPS2, RBM8A, GGNBP2, TMEM106B, S100A10, POLR2J3, PSMB10, NDUFB8, BLOC1S1, BCL2, TMEM123, ANXA1, APMAP, PCED1B, PRRC2B, LBH, RPL9, CASP1, CEP350, MYO1F, FTH1, MIF, PPP1R2, ARPC5L, FLNA, RAPGEF6, HDAC2, HNRNPA2B1, TNFAIP3, MTPN, SLC75A1, SARAF, NCR3, S1PR1, GNB2, ISG15, VPS28, OPTN, TRABD2A, NAA16, PRRC2C, EIF4B, TPI1, TSPO, ARGLU1, FCER1G, CRIP1, PIM2, SMDT1, RNF167, STK17A, SNX3, MBP, DOCK10, RSRP1, HLA-DRB1, BIN2, GADD45GIP1, KRTCAP2, DBI, MAL, ITGB2, RPL23, NUCB1, PSME1, CAST, ARRB2, KLRD1, IRF9, ATM, TTN, LRRN3, BZW1, SRSF1, EIF3G, LEPROTL1, ZFP36, CCNH, PRF1, CD248, HLA-DPB1, MT1F, RNF125, TXNIP, RBM6, RAD23A, PNISR, PTGER2, JMJD1C, SCAMP2, LNPEP, DIP2A, TMC6, LGALS1, IL17RA, MYLIP, BCL11B, POLR2F, IFITM2, GIMAP5, GZMK, NHERF1, WDR83OS, MT1E, SH2D2A, STK17B, RPS29, TGOLN2, CCL4, RHOA, CD247, TAGLN2, ITSN2, DDX17, SCML4, PIM1, TUFM, PCBP1, ITGA6, SNRPC, ACTN1, CD3G, ABLIM1, ARF1, HLA-DPA1, KPNB1, CAMK4, DHRS7, RNF126, RPL37A, NUCB2, IL7R, TCF7, CD27, TMBIM6, SQSTM1, EIF3E, RPL41, PIK3IP1, CELF2, CIRBP, COX5B, SERINC5, GABARAP, SLC30A1, RBX1, BACH2, KLRG1, DENND2D, TAPBP, NDUFB7, GNG5, MAML2, UBE2I, THEMIS, G6PD, NIPBL, DUSP2, CD63, IPCEF1, GPS2, PLP2, TGFBR2, IL10RA, FCRL6, FUS, NUDT2, RPL22L1, IL6ST, ABRACL
Column: 41514_2024_185_MOESM7_ESM.xlsx-CD8_Tn-name

Genes (66): RPS3A, GSTP1, NFKBIA, S100A6, NDUFC2, RPL29, COX6A1, MT-ND3, LGALS1, IFI30, HLA-DRB1, PCBP2, COX4I1, ADISSP, FTH1, LGALS3, MT2A, TSPO, RPS7, CDC42, RPL7A, RNASEK, FAU, RPL19, CLIC1, GAPDH, MYL6, HLA-DRA, EID1, PTPRC, BLVRB, BBLN, DDX5, SAMHD1, SERF2, RPL12, HLA-DQA1, SON, ITM2B, TXNIP, RETN, NBPF14, DDX17, S100A10, RPL8, ARPC1B, RPL18A, RPL13A, RPLP0, HLA-DQA2, KLF6, MT-CO1, FOS, BACC1, SRGN, GABARAP, RPLP1, DBI, RPL6, MT-ND5, C19orf53, MT-ATP6, SMDT1, HLA-B, OAZ1, CAPG
Column: 41514_2024_185_MOESM7_ESM.xlsx-DC-name

Genes (316): ANKRD44, MT-ND3, HSP90AB1, RPL5, APBB1IP, TAF7, TC2N, TAX1BP1, NOSIP, RORA, ACAP1, STK4, IQGAP1, MYO1F, CAST, NAP1L1, CD96, INPP4A, GSTK1, SRSF1, KLF6, ARHGAP25, HERPUD1, SH3BP5, WNK1, RPS20, TCF7, IVNS1ABP, NFATC2, CCNL1, SCP2, ANXA1, SYNE1, MACF1, GRB2, PTP4A2, NUCKS1, CANX, KLRK1, TCF25, ARPC1B, FTH1, IKZF1, WSB1, LPXN, EEF1A1, USP15, SFPQ, ACIN1, PCBP1, ATM, ST3GAL1, HLA-DRB5, ABLIM1, KIF2A, LBH, ZRANB2, OGT, HSP90AA1, UBC, DIP2A, MPHOSPH8, CAPZA1, SF3B1, SRSF11, NKTR, UBXN4, ARF6, SRRM2, ARPC5, UBE3A, HNRNPU, CD8A, MYLIP, ACTR3, NCKAP1L, TERF2IP, BRD2, ZNF638, YWHAZ, TNFAIP3, TGFBR3, RPL13A, SRRM1, NFKBIA, SAMHD1, PCSK7, IDS, AHNAK, SMDT1, CD3G, HNRNPA2B1, CD69, DUSP1, ATRX, RAD21, ASH1L, S100A9, STK10, RPS3A, HNRNPUL1, FTL, PRKDC, SRSF2, RPL23A, CELF2, PDCD6, RBL2, SMARCC2, USP34, BPTF, PRPF8, LCP1, ACTB, ELF1, TTC3, CDC42, PDE3B, LNPEP, YY1, PPP1R18, B4GALT1, IQGAP2, ROCK1, CDC42SE1, BCL11B, IRF1, DDX17, NCR3, PPP2R5C, CD164, TMIGD2, ITCH, CCT2, PTGDR, PPDPF, P2RY8, HMGB1, SORL1, CYFIP2, HNRNPH1, PRRC2C, CD74, RAB29, LDHB, S100A8, PPP1R15A, TNRC6B, SRSF4, TMEM123, REL, PPM1G, PRPF38B, SET, RPL14, EML4, PCBP2, ERN1, COXFA4, MT1X, FLI1, LUC7L3, FMNL1, MT2A, PAK2, MYH9, ACAP2, IFI6, DYNLL1, ARGLU1, NACA, PAG1, RNF125, ADD3, ETS1, MTDH, ARAP2, SLC2A3, CYBA, TSPO, RPL27A, PHF3, GNLY, SMG1, STK17A, HLA-B, ATP2B4, TMED4, DDX5, GUK1, SLFN5, ZBTB7A, SCAF11, AAK1, CHD2, TAF15, CNN2, MBNL1, RSRP1, GIMAP1, TGOLN2, PTPN1, ARL4C, STAT3, CD48, RPL7, LRRFIP1, NCOR1, TXNIP, XRCC5, CXCR4, RPL36AL, SENP6, KPNB1, HLA-C, NIPBL, SH3KBP1, PTPRCAP, SAMD3, MSN, UTRN, GIMAP7, PRMT2, CCAR1, MYBL1, SON, AKAP13, KLF2, RPL19, HNRNPA3, XRN2, RPLP0, KTN1, RPS9, FOXP1, SYNE2, RBM39, RPL41, SATB1, EPC1, U2SURP, KLRG1, CD52, RNF213, KMT2A, CFL1, G3BP1, TPR, IFITM3, ACTR2, ADAR, PHF14, CCNH, EFCAB14, TLN1, DDX24, SRP14, FAM107B, INPP5D, IFI16, SPTAN1, PTPRC, CDC25B, RBM25, PPP1R2, N4BP2L2, PPP4R3B, ZC3HAV1, MT-ND6, PTMA, RPS4X, AFF4, DDIT4, SETX, KMT2C, EIF3A, CBLB, DYNC1H1, MTPN, HNRNPF, IL7R, ZBTB16, KDM5A, FNBP4, PCM1, FUS, JAK1, NLRC3, SMCHD1, GPBP1, PLAC8, YTHDC1, UHMK1, PNISR, TTC14, ZNF292, DIAPH1, ARHGAP30, KMT2E, MT-ND4, VPS36, CEP350, ITSN2, SRSF5, VCP, ARID4B, SYNRG, RPL6, CST7, GLG1, GTF3A, RPS26, NUCLEOLIN, GCC2, DUSP2, CAPZA2
Column: 41514_2024_185_MOESM7_ESM.xlsx-MAIT-name

Genes (1124): ANXA5, LUC7L3, DUSP1, USO1, CLEC4E, SERINC3, TMBIM4, TAGLN2, COX5B, JAK3, SPPL2A, CTSC, RAB31, ZNF524, CDC5L, U2SURP, COPZ1, SLBP, SPOP, PHF20L1, MT1X, FKBP3, FNIP1, ARLN, BAG6, SMS, MYL6, PLEK, JMJD1C, DENND4A, SMARCE1, NAAA, NDUFA7, SS18L2, SLC25A24, HNRNPH1, TSN, PPDPF, UTP6, ERH, SUB1, IER3, VPS26A, PPP2CA, GSTK1, BLOC1S2, SRSF11, MSL3, RNF141, NPM1, ITGB1, PPP3CA, TTC14, IFI30, PGAM1, RASGRP2, ACAP2, SEC61G, EFR3A, CLINT1, PPP2R5A, TMEM176B, MFSD1, TMEM87A, CAT, EI24, FAM91A1, SF3B1, ORMDL1, MIIP, LYN, SNX2, HMGN2, BRWD3, BIRC2, IL1B, DNPH1, GBP2, FAM110A, DENR, SHTN1, PSMB9, BECN1, VAMP2, MED4, UCHL3, HBB, RPS27L, AKNA, HSPA9, LPXN, MORF4L2, PRKCD, EPB41, SERINC1, RAP1B, HK3, PDCD5, DEGS1, SCNM1, SFPQ, TBCA, EPS15, VPS41, DAZAP2, EPB41L3, LYRM2, CYLD, HNRNPH3, CLTB, TAF9, PTBP3, METTL9, KPNA4, LRP1, ZBTB44, ADH5, TMEM230, RHOB, ANXA6, ANAPC16, NAP1L1, DDX60L, MVP, ATM, RAB6A, YME1L1, RTN4, ARMC10, DYSF, CLEC12A, ARL5A, TXNIP, SNRPF, PPP4R3B, HDAC9, IL6ST, GLIPR1, PRR13, TMEM14B, FNTA, IRF2, SAT2, LARS1, AKIRIN1, SNAP23, MACROH2A1, TMED10, SCAND1, ELF1, MDM4, ARID1B, SLC38A2, HADHA, CPNE3, BTG2, PATL1, EIF3A, VPS35, PSMB6, BRD3, TOMM20, ZC3H13, UBA1, G3BP1, GNPTAB, CSGALNACT2, LITAF, ARPC4, CPEB4, DAPP1, PBRM1, GSN, HNRNPA3, DDX17, MIS18BP1, RAP2B, CYB5R4, C2orf68, TMEM59, SGK3, ZNF277, SMCO4, GPR65, PAPOLA, ACAP1, NAGK, SYNCRIP, STAG2, MARCKS, PLCB2, PHKB, HNRNPU, CHMP1B, MAFB, CREG1, CCNDBP1, EDEM3, ARL6IP1, DUSP23, ALG13, CD151, RABAC1, RAP1A, LY86, DDX6, G3BP2, F13A1, HVCN1, HPRT1, BLOC1S6, SPEN, DSTN, NUDT4, OSBPL11, GPCPD1, MT1E, JAK2, TOP2B, HNRNPC, CCT6A, WDR11, BRWD1, HMGA1, CPNE8, SAMD9, RNF138, IPO7, YPEL5, DNAJA2, IL10RA, FAM107B, GNAI2, ADAM15, HDAC2, PTMA, B2M, CSNK2A1, UBE2K, NELFE, STXBP3, HNRNPA1, SUPT16H, MRFAP1, GOLPH3, OXR1, SDAD1, PPTC7, TPRKB, EIF3M, MGST2, PDPR, COPB1, IRAG2, AASDHPPT, MON2, MOSPD2, PRPF38A, TPP2, GHITM, SENP6, POLR2K, RHBDF2, RPS26, SARAF, TMEM9B, NUCLEOLIN, MRPL18, WARS1, BACH1, TIAM1, IFNAR1, EMB, SRP54, MIER1, C18orf32, RTN3, RAB18, WDR45B, EVI2B, MTMR11, TMEM160, UTS2, DNM2, TPGS1, HCK, EIF2S3, S100A10, TPST2, CMPK1, SMIM14, PCNP, ETNK1, SRSF5, DDX24, DR1, TARDBP, SUMO1, ICAM1, MPC1, S100A6, SRP9, DNAJC8, HLA-DQA1, SOS2, TMEM14C, MYL12A, BLOC1S1, MT2A, HSPA8, PKM, ARID4B, UBA3, RNASEH2C, PDIA3, RBL2, HOOK3, GADD45B, PIM3, ANKRD13D, AKIRIN2, RAE1, VCP, ACER3, XRCC5, SLC40A1, CELF2, KLF4, PPP1R9B, CLEC7A, VDAC2, NDUFB9, TUBA1A, GOLGA7, OCIAD1, MT-ND4L, CHLSN, ATP6V0E1, GIMAP4, LMO2, MOB4, AGPAT2, EIF4E, ULK1, OSTC, SEC22B, N4BP2L2, BLTP3B, MT-CYB, C9orf72, TAPBP, GDI2, PPA2, COMMD8, CCPG1, ATP6AP2, PCF11, USP16, THEMIS2, SPTSSA, ZDHHC1, NDUFA5, JAZF1, BIRC6, TAF11, MYO1F, VBP1, ELOVL5, TNKS2, NBPF14, EEA1, VAMP7, SDHD, ASAH1, CHRAC1, TXNL1, LCP2, PHF11, MT-ND5, YBX1, ROCK1, MMADHC, YIPF4, CCL3, ZFP36, TMEM71, MAT2B, MZT2B, MID1IP1, BLCAP, TPM3, FBXW5, CHPT1, UTRN, TNFAIP3, PJA2, RPL41, IFITM2, RBBP4, SCP2, MAN2C1, CYCS, PTGES3, RANBP1, PHC2, YWHAH, ASH1L, BST1, H2AJ, PAPSS1, LILRA5, HLA-DQA2, USP1, RBMX, CD302, RIF1, HMGN1, CCAR1, GNAI3, ZNF207, EIF4A2, HADHB, RPL21, HCFC1R1, BAZ1B, RABGAP1L, MS4A6A, MT1F, MAT2A, HMGN4, SUMO2, TIMM17A, ZFAND6, SRGN, BLTP1, YWHAE, LEPROTL1, ADAM10, BCL3, TAB2, RAB11A, ITPK1, ZFYVE16, PHF20, NME3, PTGER2, GRN, TRIM22, EML4, MKKS, ARHGEF2, PPM1F, STK17B, PSIP1, CSNK2B, AFF4, TMED2, CCNI, CCNL1, IMPA2, PPP1R15A, TOMM5, TAF7, RNASE2, MAPK1IP1L, GAPDH, ECHS1, VDAC1, SECTM1, GTF2A2, A1BG, SLC12A9, RNF166, SPCS3, SRRM1, IFI6, TMEM69, DPH3, UBXN2B, ATRX, IGF2R, RAB5A, ZNF800, EPRS1, ANPEP, MARCHF7, SEC63, CLK1, GNG2, NHERF1, HNRNPH2, NAA20, SLC11A1, TMOD3, MMGT1, SNAPIN, LDHB, UBE2N, DYNC1LI1, LYST, SMDT1, SERPINB8, FOXN3, EIF2A, ITSN2, FAR1, NFE2, SETD3, NR3C1, NIFK, RHOA, RNPC3, PAIP2, UBE2E2, SMARCA5, CRLF3, LSM8, CACYBP, MAP2K2, ME2, MORC3, ADAM17, GINM1, LBR, COPS2, DNTTIP2, CANX, TRA2B, DNAJB6, TOM1, SEC31A, BACC1, MIMS2, CPVL, GID8, RAB24, FKBP8, ITGB2, HSPA1A, PPP1CC, KMT2A, RP2, PDCD4, C1D, VMA22, AP1S2, BCL2A1, ALDH1A1, SSR1, TFEC, ERP44, TMCO1, UBXN1, TMEM154, RGS18, ESD, MGAT1, THUMPD1, CLNS1A, FYTTD1, VEZF1, CHURC1, STRAP, SOAT1, BTG1, FOXN2, PPIG, SHOC2, TMEM60, PHACTR2, GAPT, LIPA, IL13RA1, HNRNPAB, TAX1BP1, ATP6V1G1, RB1CC1, SNRNP200, IL6R, SCPEP1, PHF5A, CDK2AP1, PRKDC, SMIM19, ACADVL, RAB4A, VAMP3, SNRNP40, ZEB2, EVI2A, ZNF281, FAM111A, SEC14L1, RAB1A, CREB1, PDCD10, RHOT1, CRIPT, VPS25, GGNBP2, KRT10, RBM26, CDC42EP3, ABRACL, IFT20, ADI1, SMCHD1, UBE2V2, PCBP1, P2RY13, MEF2C, VMA21, VAPA, PNRC2, SSB, NBPF19, CREBRF, ABHD5, HERPUD2, UBA7, VPS29, CCT2, WBP11, MYADM, SNRPB2, CCNG1, FKBP5, PDHB, RETN, SMARCC1, CASP8, ZNF706, CDV3, POLE3, CHMP2B, PA2G4, JAK1, HNRNPA0, YWHAZ, RBM47, HNRNPDL, RNASEH2B, LMO4, RBM3, SKAP2, BBX, FGD4, DNAJC3, SYPL1, BCAP29, ZNF638, TP53I3, PTPRC, AHR, LYPLA1, UQCRC1, TIPRL, LLPH, RFXANK, PYCARD, TMT1A, SDHC, SLC35A1, ITM2B, MRPL3, SDCBP, USP33, LNPEP, SPSB3, NT5C3A, SNX3, BTF3L4, TXNDC12, IRF1, TMEM50A, ZFAND1, DDX18, ARAP1, TNFSF13, CITED2, MRPL36, IFNGR1, NBN, TMEM167A, AP3B1, CLEC4A, M6PR, DCK, AFTPH, SMC3, SMAD2, FOS, CNOT6L, NEMF, CAMTA1, SCAF11, CD300E, NDUFB8, PLEKHF2, LTB, CYB5R3, NSA2, MAP3K2, MT-ND3, BNIP3L, UBA2, PFDN2, TLE4, TMEM243, ATP6V1E1, HSP90B1, ARL2BP, UFM1, NIPSNAP3A, MEAF6, TRAF3IP3, CX3CR1, VDAC3, TRIM27, LAMTOR3, FGFR1OP2, NKTR, SRSF2, RBM39, RC3H1, LYZ, PSMD12, LAPTM4A, CNOT2, DICER1, UBR2, NLRC5, PLXDC2, CD14, SNRNP70, GLOD4, EIF2AK2, SIAH2, STAT6, FOXP1, IFT25, IRF2BP2, SHKBP1, FCER1G, TMEM176A, UBE2E3, USP10, EIF4B, UVRAG, XRN2, RSRP1, PPIP5K2, PSMA1, APPL1, H3-3B, APIP, HLA-F, RNMT, TWF2, NBPF10, TTC39C, UPP1, OSBPL8, CNIH1, PPP1R10, DDX5, STX7, TATDN1, PEBP1, BICD2, UBE2W, METTL23, RAB9A, RPS20, PCMT1, CHMP5, PPP6C, LIMS1, RPL38, CCT8, IFI16, KLF6, TCIRG1, ACTR3, RAB11FIP1, SKP1, HEBP2, SPINT2, PCMTD1, RAB14, MT-ATP8, BMP2K, CD86, CISD2, PRRC2C, CDC26, CHIC2, SMARCA2, BZW1, MBNL1, SECISBP2, RBM4, CCT4, GLTP, SRSF1, RPS29, LY96, VASH1, IRF8, OLA1, ASGR1, UCP2, UGP2, SOD2, TNRC6B, TNF, AURKAIP1, JKAMP, STAB1, EHD1, THOC2, PCBP2, PRDX3, RAB8B, LGALS1, PIAS1, FLNA, IVNS1ABP, ENY2, PRPF38B, DNAJB14, CD164, TMEM33, OSTF1, MOB1A, NPL, TMF1, AMD1, DYNLL1, YWHAQ, NRG1, CTBS, LSM7, GABARAPL2, UBE3A, ZRANB2, TRAM1, HMGB1, NARS1, PLAA, CRBN, AGGF1, UBE2L6, ZFC3H1, UBXN4, COX7A2L, IMP3, SNRPD3, IAH1, HNRNPR, PPCS, CFD, CEP57, MYO1G, GPBP1, MICAL1, EIF1B, TCEA1, TOR1AIP1, UBQLN1, RNF5, FXR1, TYK2, WAS, FKBP1A, DMXL1, POU2F2, AQP9, SNX18, PLEKHO2, CD46, TMX4, AP3S1, BUB3, BBIP1, EPC1, TMEM219, ARHGAP9, NFKB2, TXNDC9, HSP90AA1, CDK13, RSL1D1, SMG1, CAPZA2, VPS13C, KRCC1, MTIF3, CFP, MED28, LZIC, STARD3NL, SNX14, HNRNPA2B1, UBE2A, GLUD1, USP48, KMT2E, SETD2, PANK2, RHEB, MT-ATP6, KTN1, EIF2S1, CYBB, SERPINA1, LTA4H, SFT2D1, TERF2IP, CAPN1, CD53, CDC42, CHKB, CHD9, SLU7, HSD17B11, PSMC6, CTSA, CLDND1, MXD1, PPP4R3A, ATF7IP, TOMM22, XPO1, AMPD2, LEPROT, SF3B6, WDFY2, PLAC8, SGK1, MAN1A2, NDUFAF3, GNB2, CUL5, MYO9B, PLEC, SPCS2, HNMT, ANAPC13, ANXA4, WSB1, NUDCD2, HHEX, UBC, MED30, KIAA0930, RPS6KA3, NSL1, PSMA7, CDKN1A, SIRPB1, FPR1, DNAJC13, SLC2A3, PLXNB2, RPS27, MED10, SPCS1, GSPT1, CTSS, DAD1, PSMA4, SREK1, UBL3, PDCD6IP, NIPBL, CSDE1, CTNNB1, STX11, CALM2, MRPS33, APOBEC3A, PNRC1, AIMP1, CCR2, HRH2, MICU2, CALCOCO2, STK4, EEF2, PPP3R1, ZNF217, ARFGAP3, EIF3J, LILRA2, ADISSP, LYSMD2, ALDH9A1, RNPEPL1, ARF6, XAF1, MNDA, CCNH, TNFAIP8, CBL, RCSD1, RNPEP, POLR2J3, TAF12, UBE2E1, ABI1, HNRNPK, TMEM123, CNOT7, GPAT3, HIGD2A, BPTF, TPT1, CEBPG, EIF3E, H2AZ1, SEC11A, HNRNPF, JUND, TRA2A, RSL24D1, NFKBIA, WAPL, UBLCP1, UBQLN2, NUP58, CD48, BHLHE40, RAB13, BCLAF1, ZNG1B, USP8, GRINA, TTC3, MCTS1, JUN, HERC4, PCM1, RIN3, SCLT1, KDELR2, LSM6, PNPLA8, NRBF2, LTB4R, ARF4, CDK5RAP3, MRPL41, FHL3, EHBP1L1, FLOT1, LSM5, FTH1, ARL6IP5, YBX3, UBE2D3, RCBTB2, SLC46A2, ACTR2, DPY30, SLC43A2, SET, KHDRBS1, PSMB10, CRISPLD2, CAPZA1, BTF3, VAMP5, NDUFB5, CCDC85B, HLA-DRA, KCTD12, PDCD6, HSPD1, TMED5, CAPNS1, XRN1, MPLKIP, RPL23, DEF8, KLF2, HACD4, UBE2J1, HDAC1, SMNDC1, GTF2H5, TMX1, LSM14A, SNX6, PPP1R2, SNRPE, CD36, PHF3, CLEC2B, TSPO, GPBP1L1, SRSF6, NUCKS1, TSNAX, DDT, LPCAT2, PDIA6, HELZ, DUSP6, MAP2K1, EIF4G2, ARPC5, PPP2R5E, IFITM3, HSP90AB1, ARIH2, PYURF, CEP350, AHCYL1, PLXND1, TSC22D3, ECHDC1, PLA2G7, C11orf58
Column: 41514_2024_185_MOESM7_ESM.xlsx-Mono_classical-name

Genes (611): ARHGEF1, CANX, TBC1D8, SCLT1, CYSLTR1, MBP, ANAPC11, RPS3A, U2SURP, PAK2, DOCK8, AKIRIN2, ZNF638, TAOK1, NCOA4, NAP1L1, HLA-DQA2, NCOA2, TCF7L2, MS4A4A, CBL, TPP2, PNRC1, NDUFA7, COPB1, ARFGAP2, HSP90AB1, DPYD, TYMP, RPL7A, RPL26, IFI16, CLIP1, YWHAZ, ADISSP, PNN, LYN, SNX14, PECAM1, AHNAK, REL, FNTA, ZNF292, ADSS2, ITM2B, NDUFA1, HNRNPA3, TPP1, FRY, FOXP1, PHF3, TNKS2, AP3B1, TMEM154, RBM39, APPL1, C3AR1, MTSS1, DIDO1, LYPD2, SRRM2, SFPQ, HSP90B1, CEP350, TMF1, LAMTOR3, CHD9, IFITM3, PSME2, NBPF19, ANKRD44, ARGLU1, CEBPB, MYH9, ACTR2, TMEM219, BBLN, TCF25, LUC7L2, YBEY, RAD21, PTBP3, SSB, FKBP15, SFT2D2, EIF4B, BRD10, NIN, NDFIP1, OXR1, RAB31, GRINA, LY86, CYTH4, AOAH, RIOK3, EIF3A, VMA21, OSBPL11, ZC3H13, VCL, ZBTB7A, DDX17, PNISR, UQCR10, TMT1A, CDA, PSMB9, NKTR, ZNF106, UBXN4, AKAP10, CIMAP1B, FNBP4, PLD4, ATP2B1, HYCC1, CD48, RAB14, SSH2, DICER1, RPL22L1, ERGIC3, ARID4A, NDUFB8, CAPZA1, MARCHF7, APBB1IP, ITGAL, MFSD1, SDCBP, PHYKPL, RPL23, ATP10D, SPG11, RAC1, S100A8, PRRC2C, SERINC1, UQCR11, DNAJA2, MTPN, EML4, ARHGAP30, RPL6, MT-ND5, HLA-DQB1, GPCPD1, ATP6V0C, DOCK10, USP33, CDKN1A, CACUL1, HADHB, CNOT6L, MAP2K2, PCGF5, HMGB1, NKG7, GPATCH8, DDIT4, C1orf162, CEBPD, ARID4B, HLA-C, CAT, USP15, PPP4R3B, HSPA1A, ERICH1, SOD1, TAF15, ARPC5, SRRM1, COX6A1, TGFBR2, KMT2C, MS4A7, SRSF11, TMOD3, NFKBIA, ERH, FCN1, RPS6KA3, RSL1D1, ARF6, EFCAB14, BIRC6, DDAH2, RABGAP1L, ANXA5, SUMF2, APRT, PSMA1, TLE4, KMT2E, MT2A, STK10, NDUFS8, ZNF217, UGP2, LGALS1, OSGEP, CCPG1, SMARCA5, HNRNPA2B1, CDK5RAP3, FBXL5, HSP90AA1, ADD3, MARCKS, UPF2, GAPDH, SF3B5, BTG1, SKAP2, GDI2, DEGS1, ITSN2, LNPEP, CTSC, TMED4, FCGR2B, PSMB8, IFNGR1, NFKBIZ, DMXL2, NCKAP1L, BBX, PHTF2, EZR, VCP, PCM1, UHMK1, SSNA1, ARL6IP5, CD68, P2RY13, UFM1, CD53, SETX, ARID1A, ELF1, STUB1, FKBP8, SH3KBP1, GLUD1, CALCOCO2, CYBB, SENP6, VAMP5, BZW1, IL17RA, TLN1, TAF7, ZFAND5, ABHD3, SRSF9, ATF7IP, NAAA, RTN4, DDX5, SAMHD1, HNRNPK, RAB37, ARID1B, SNAPC3, RPL22, SARAF, SLC25A5, LMBRD1, PRPF40A, DNAJC3, JMJD1C, ZC3HAV1, TRAF3IP3, ACAP2, BRD4, PLCG2, PHIP, SRSF1, TAOK3, IFI30, PCBP2, VAMP8, DDX24, TET2, TMEM165, ZRANB2, IGSF6, CASP8, NBPF14, PARK7, RAP2B, ARHGAP15, ROCK1, MTHFS, RPL13A, STK4, PDCL3, HBB, BPTF, GCC2, TRAM1, AKAP13, AKAP9, MNDA, LPCAT2, CASP4, DBI, PKN1, PTGES3, DHRS7, TLR1, RPLP0, CNTRL, FAM13B, RGS18, NOP10, MCTP1, ARF4, SMCHD1, DAPK1, HNRNPD, CPVL, ACTR3, HLA-B, WDFY2, LRRK2, COXFA4, KPNB1, EEA1, EIF4EBP1, COX5A, UBE3A, HNRNPF, UVRAG, MIER1, LYZ, CCNDBP1, PRDX6, CFP, TMEM50A, CTSD, PRPF38B, BATF3, SLTM, WSB1, RPL24, GLIPR1, ADGRE2, SMNDC1, TNRC6B, TACC1, MYL12A, ARL6IP1, PTPRC, STAG2, CYBA, CAST, UQCRC1, TBCB, CD46, UBE2J1, C9orf72, GRB2, BRD2, HVCN1, EAPP, SLFN5, RPS7, DUSP6, RPL19, NIPBL, RSRP1, ADK, RPS3, BLOC1S1, ZNF207, ATM, IFITM2, LUC7L3, APOBEC3A, GGNBP2, CELF1, GSTK1, TPR, SMC5, CLEC12A, CALR, DRAM2, HMGN1, RPS13, HLA-DRA, LTA4H, NCOR1, GPX4, TERF2IP, SNX10, DDX6, WARS1, SAMD9, KLHL18, PSMB6, AFF4, HNRNPU, HACD4, CD164, SNX2, MT-ND4L, CHD2, S100A9, CLEC2B, NDUFB4, SLC35A1, DCAF7, KXD1, PKN2, SPEN, GSTP1, ATG16L2, SCAF11, KLF2, CELF2, KDM5A, SRSF5, ATP6AP2, BLTP3B, FGD2, CD55, EPC1, GPBP1, PSMC6, NBPF26, SET, DEK, OSTF1, VASP, NINJ1, SF3B1, MOB1A, LGALS3, VMA22, FIS1, SWAP70, S100A6, SMARCC2, LILRA2, TPST2, SECISBP2, LAPTM4A, HLA-DQA1, NR3C1, BOD1L1, PIK3R1, CDC42, SPN, NFAT5, SERPINA1, VPS35, MT-CYB, IFITM1, EEF1B2, PLEK, FGD4, HIGD2A, RPS9, EIF2S3, MYL6, G3BP2, SNX18, HHEX, GIMAP7, CCNL1, MYCBP2, TNFSF10, SP100, MYDGF, HADHA, TTC14, RAB29, ID2, BIRC2, SMDT1, MBNL1, MYADM, S100A10, RPLP1, TGOLN2, LILRB1, FNIP1, RC3H1, PPM1L, TAP2, RPL32, ATRX, SNRPD2, SVIL, MED13L, NDUFB11, CXCR4, STX10, NSD1, MAP4K4, USP1, COX8A, MAT2B, PSME1, VPS13C, TNFRSF14, IPMK, STAT3, TMEM123, MT-ATP6, HLA-DRB1, IQGAP1, UTRN, HP1BP3, FTH1, LYST, DOCK5, LPAR6, NBPF10, JAK1, MANBA, CAPZA2, SERINC3, SIDT2, AFTPH, SF3B2, CNN2, BRI3, TXNL4A, NME2, MDM4, PAK1, CSNK2B, RPL36AL, RETN, RGS10, UNC119, SON, NUMB, CALM2, ZEB2, ITGA4, HOOK3, COX5B, UBC, TAX1BP1, MIS18BP1, WNK1, HNRNPH1, SP110, SMARCC1, PCF11, TSPO, RB1CC1, LAGE3, UBA3, POLR2J3, OSCAR, OSBPL8, SRSF2, ARPC4, CHD1, FCGRT, SNAP23, IRF2, AP2S1, SERF2, GNAI3, DOCK2, MARCHF1, PCBP1, AURKAIP1, ITGB1, STK17B, TAGLN2, RBBP7, MAT2A, MZT2B, MORC3, NUCLEOLIN, EVI2B, TMPO, BAZ1A, XRCC5, NPEPPS, WIPF1, RPS24, SECTM1, UBE2L6, TXNIP, POU2F2, N4BP2L2, RCSD1, PPP1R2, PTPN6, RBL2, RHEB, XRN2, DYNC1H1, ZC2HC1A, IREB2, LIMS1, MEF2C, RBM25, RNPEP, PDCD6IP, NUCKS1
Column: 41514_2024_185_MOESM7_ESM.xlsx-Mono_non-classical-name

Genes (92): RPL23A, FAU, LUC7L3, SRSF11, SERF2, RPL5, FTH1, GAPDH, PSME1, RPL12, ARGLU1, RPL17, ARAP2, ID2, COX4I1, SELL, PPDPF, CD74, RPS13, JAK1, PLAC8, DDX17, OGT, HLA-B, BTG1, RPS25, GZMA, ACTR3, MT-ATP6, EEF1B2, RPS26, NKG7, RPS7, NACA, PTPRC, HLA-DRB5, RPS3, ATM, RPLP0, RPL6, HSP90AB1, RPS14, RPL24, N4BP2L2, WSB1, PRRC2C, RPL14, IER2, RPS4X, RPL19, ANAPC16, SLC38A2, LIME1, RSRP1, SLFN5, RPS2, GZMB, RPL26, CDC42, CCL5, XCL2, LYZ, PCBP2, HBB, SRGN, HNRNPU, TPT1, RPL36AL, RPS3A, STK17A, RPL7A, SFPQ, RPL30, DDX5, CELF2, KLF2, DIP2A, RPL4, RPL29, PRMT2, RABGAP1L, HNRNPA2B1, KLRD1, IL7R, SCAF11, S100A10, RPS9, SRSF2, HSP90AA1, MBNL1, RBM39, SH3BGRL3
Column: 41514_2024_185_MOESM7_ESM.xlsx-NK_CD56-high-name

Paper: PMC11606963 (part 14 of 27)
